Paper: PMC12402842 (part 1 of 3)
Gene lists read by software from the paper's tables and supplementary files (Rummagene). Names were converted to human gene symbols, whatever the organism studied; row order is not kept.

Column: ANIE-64-e202510412-s005.xlsx-A1-gene_name
Genes (1290): TOLLIP, RPS27L, UCHL3, TBCB, CACNA2D1, ALDH9A1, PSMC4, TUBB, FABP3, SRSF2, USP9X, HNRNPH1, PPP2R1A, EIF6, PDHX, HOOK3, COX5A, EPS15, RPS29, MARCKS, NENF, B2M, TMF1, NDUFB8, SCARB2, CNDP2, BLVRB, APOD, ACAT2, RNF214, PAM, FXN, SRSF1, ANP32A, TIMM8A, RTCB, PSMA1, PTPRN, GOLIM4, DDAH1, NCDN, TMEM109, TPT1, LGALS3, ATP5PO, BSDC1, RPL23, RPL7, CSRP1, STK24, POF1B, APOA1, TACC1, SFPQ, SCP2, CDC42EP4, INA, UCHL1, G3BP2, PDIA3, GSDMA, CRKL, SPTB, FAM120A, UBE2V1, H1-0, CLIP1, GLOD4, MIA2, PSMA4, ACYP1, PHF5A, AK1, SERPINI1, SMARCC2, SV2A, DNAJA1, SARNP, CTSB, SERPINB6, IQGAP1, NDUFB10, STAT1, MYL1, PNN, PNPO, SEPTIN8, PGP, RTF1, MSRA, YARS1, TAF15, RTN3, CTNNB1, ACTN2, EFHD2, CHMP4A, ARHGDIA, SCAF11, ATL3, RPL13, TARDBP, PSMC1, GC, SPARC, DDB1, ATP1A3, AIP, YAP1, TP53BP1, ATP2A2, ENO2, ATG4B, KPNA4, RPL18A, MYCBP, SDHA, NDUFS6, PTGES3, FIS1, TUBA1A, RPS6, TESC, PSMA7, RPS7, ADD2, TPI1, DSG1, GCSH, ATP5MK, COMMD1, NUFIP2, GANAB, DDX39B, ACTBL2, CETN3, PLPBP, CAPZB, VPS37A, CAMK2A, DES, MANF, NAP1L4, TFG, SRRM2, NDRG3, MAP2K2, GPALPP1, PFDN1, COPS4, TSPAN7, FKBP4, RPS15A, RNF113A, UBE2R2, HIBADH, HSPA5, PPID, EIF5B, PAIP1, SARAF, DEK, ACAT1, DAG1, WDR44, PCBD1, NAA10, ACTN4, PABPC4, KRT13, UBE2D2, GBE1, TXNDC5, ZCCHC8, MFAP1, AAMDC, RPL13A, TRIP11, SCN2A, NSRP1, DPYSL3, EPS15L1, TXN2, ZEB1, CD46, CSTB, WBP2, GRB2, LCP1, DCN, DYNC1I1, PDIA4, NCAM1, COX4I1, GAL, CLU, EIF5A, CNPY2, CHCHD4, TLN2, GMPR2, H2AC20, PACSIN2, EWSR1, NHP2, EIF1, FAM114A1, SARS1, PCCB, AHCY, HAL, IDH3A, COX5B, EEF2, LDHA, FLNC, TGFBI, ZPR1, USP5, SUCLG1, TUBB4A, HINT1, ATOX1, PAFAH1B3, RAB8A, RPL37A, FNTB, HNRNPM, TNS1, NDUFV1, HSP90AB1, PWP1, RPSA, LMAN2, TUBB2A, TIAL1, AAMP, RPS23, F10, SF3B2, ERP44, SERPINB13, RPL26, AKR1B1, TALDO1, PDHA1, CNP, AKAP8, EEF1G, SCRN1, YBX3, PPP1CB, ATP5ME, STK26, PLEC, TTC1, EIF1AX, HSP90AA1, HMGB2, UBTF, EZR, PARVA, ATP5F1B, AKAP9, SNCA, GOLGA2, MT-ATP8, CRELD1, ERO1A, PFN2, RBP1, RBBP4, PRCC, HNRNPUL2, COL1A1, SERBP1, PSPC1, RPL8, GLRX5, RMDN1, RPS25, NACA, STIP1, APPL1, OLA1, PACSIN3, QDPR, SUCLA2, TMED10, SEC13, NUCB1, ELOC, RPS15, PSMB5, GTF2F1, OPTN, SRD5A1, PRDX3, GAPDH, GNAS, AKT1S1, KATNAL2, KIFAP3, HNRNPR, SPAG9, MIF, ERP29, MAPT, KNG1, TXNDC12, PTPA, MAP1LC3B, FAU, NPM1, ACSS3, PEX19, HNRNPF, CCDC91, ANKMY2, HNRNPL, TPMT, CYP11B1, ALDH1A1, PRUNE2, ATP5F1A, CYP21A2, CFAP36, TMEM51, MECP2, PSMD11, NOL3, PSMD1, ELAVL1, PCBP1, CSN1S1, PPP1R9B, RCN2, DLGAP3, HSPB1, TXNDC17, NME2, RPS13, RBKS, RPL22, CENPV, CDC34, VCP, GOLGB1, BCLAF1, YTHDF3, LYSMD2, ATXN10, PPM1E, CRIP2, SF3A1, VKORC1, RANBP2, STRN3, MANBA, SSR1, RHOG, SSBP1, CAMK2D, PGM2, ETFA, NACAD, RGN, DDC, RNF11, CNTFR, RPL23A, SRPRB, PRDX2, RHOA, CZIB, CCT6A, DFFA, CPE, SRRT, LGMN, ILF2, RABEPK, ATP5PF, LSAMP, MEIS1, DHX9, FIP1L1, PRDX1, CYB5R3, CMAS, SLC4A1AP, LRP11, ARPC3, EPB41L3, CTSL, SEPTIN6, CADM1, GPHN, HDLBP, ANXA6, HSPA1B, FSCN1, LMNB2, BOD1L1, DLD, PCNA, UNC5C, FAM169A, DSTN, TMOD3, GALNT2, DYNC1LI1, TXN, SSRP1, NEFL, SF3A3, CYP11A1, RCN3, NUMA1, CYB5B, TXNL1, HMGN4, SERPINB12, CLGN, PREP, CCT7, TXNDC9, CORO2B, RRBP1, NUTF2, ACBD3, TMEM43, UBR7, ASPH, TPM3, MTHFD1, CHMP4B, PLEKHA5, LSP1, DYNLL1, TNPO1, HNRNPDL, IGF2R, GRIPAP1, LIMS1, PGRMC1, PHAX, EEF1A2, PTTG1IP, NME3, GLS, PPFIA2, EPB41L2, APEX1, LRPAP1, CYC1, GSPT1, MACROH2A1, CCT4, GSTA1, EIF4B, GOT1, LXN, RBBP7, WNK1, UBQLN1, HNRNPLL, H1-3, GTF2I, PTMA, SNCB, SNRNP200, SULT1E1, ALDOC, PSMB1, ABLIM2, PFDN5, LMNA, DLST, SDHB, CAPZA1, SSR4, QARS1, L1CAM, TOMM70, RNPS1, PURB, UBAP1, CTNNA1, NEBL, USO1, PHGDH, UBR4, PYM1, CHCHD3, ASAH1, SH3BGRL3, RPS19, PGK1, ATP8A1, CTSZ, CANX, CPD, EEF1D, SAPCD2, RPL10, FHL1, COX7A1, NFU1, FAM177A1, HNRNPA1, CYB561, RPL31, PPP6R3, MYH14, VCL, CHMP3, RBP4, PTPN12, B4GAT1, FOSB, NONO, HMOX2, FLNB, PCSK2, MXRA7, HSPE1, FKBP8, PPA1, AS3MT, MCFD2, ECE2, TMED7, UQCRFS1, EIF3I, WDR77, CS, VIM, MAPRE1, PRPF40A, BSG, SEC31A, FNDC3A, TSSC4, TUBB3, CHMP6, CFL1, UBA2, ACIN1, NEFM, PPP3CA, NPDC1, VDAC1, CNBP, ANXA3, ACTC1, ZNF326, CALR, RPLP1, CTBP1, CPPED1, CLPP, HSPA1A, TMOD2, PHB1, NDRG1, DBI, RNF181, PCBP2, ATP5PD, TXNDC15, DDX17, NDUFV2, APOC3, ITGB1, YBX1, CD2BP2, CCDC9, DKK3, MAT2A, MAP1B, RDX, KLC1, SCYL1, FKBP3, TOR1AIP1, LAMP2, RPL36A, NELFE, ADAMTSL2, LIMA1, BIN1, FDXR, PNMT, APOB, SPTAN1, SRSF3, EIF3G, RPL11, ARCN1, HEXIM1, RABGAP1, STOML2, FUS, EIF4E, NES, STMN2, AARS1, GABARAPL2, RAD23A, NFASC, CSN2, USP7, HNRNPK, CDC37, DNAJC12, MAP7D3, CIRBP, PGRMC2, PCNP, BCAP31, ZFYVE16, RPS20, UBAP2L, TUFM, PDCL3, NDUFB9, PTPRN2, ETFDH, IRF9, ADD1, RPL4, EFTUD2, TRIM28, MESD, ACAA2, NDUFA5, RTN1, PRKCSH, RTN4, CDSN, CAVIN2, CIAO1, PLIN3, NEFH, TJP2, RPL38, PABPC1, ATP1A2, TJP1, ANXA5, ERH, EEF1B2, ARIH1, CD99, NPEPPS, SMARCE1, MTDH, RPL32, RBM4, LONP1, RPS10, CTNND1, RNF144A, ENO1, KHSRP, PRKCA, EIF3D, REEP5, FH, PRPS1, DNM1L, NPY, DYNC1LI2, PARK7, RPL6, MDH1, MAOA, FUBP1, YLPM1, VDAC2, HINT2, ATG3, RPS14, HSPA9, EEF1A1, SURF4, AHSG, PRXL2B, CD59, CGN, RPS4X, CD151, OGDH, MSN, LRPPRC, GLIPR2, PPIB, SNRPC, CLIC4, BCAS2, HEBP1, PPP1R12A, PSME1, CRELD2, PPIL4, PFDN4, RSF1, KANK4, SF1, ACP1, SEPTIN10, CDH2, CD44, EIF4G3, UBXN7, LTBP1, PAF1, CAVIN1, SNRPF, APLP2, SKP1, SEC61B, MAP2, TDRKH, LSM3, CCT2, GNAI2, TTR, PRNP, NSFL1C, LAP3, SYNPO2, SCG3, SOD2, HNRNPAB, CAND1, SCG5, KHDRBS3, HSD11B2, RANBP3, TOM1L2, RNH1, RAB15, GORASP2, SF3B1, GATD3, ATP7A, RAB3C, TPM4, TNFRSF6B, SEZ6L2, RTRAF, SPOCK2, IPO5, KIAA0513, NDUFS1, RER1, KRT76, UQCRC2, HP1BP3, CNTN1, H2AZ1, ANXA1, FTH1, LMAN1, EEA1, DYNLRB1, HNRNPA2B1, RAD23B, OCIAD2, CADM3, ALYREF, TCP1, HTRA1, SLTM, ALB, PELP1, NAA35, EPB41L1, ACTB, RPL19, WTAP, STRAP, M6PR, AFDN, VSTM2L, UBE2N, CEP170, GNB1, TGM1, PCDH1, SUMO2, HSPA8, DYNC1I2, EIF4A1, FGA, ECHS1, ETFB, CDH1, TUBB6, DPYSL2, ATXN7L3B, CBX3, UQCRC1, AKR1A1, DYNLT3, PDLIM1, AKR7A2, PRDX4, SUPT6H, CIAPIN1, PALM, RPL36, CETN2, CNOT12, CNPY4, PSMD2, CFDP1, CTPS2, PSME2, KTN1, TAGLN3, ADAM10, KRT6A, ZC3H18, PFN1, CRABP2, COPS2, BORCS6, PEG3, DCTN2, TFAM, PBDC1, FBXO2, PHPT1, SND1, RBM8A, ZNF428, CLINT1, CSRP2, STMN1, PSMC2, GOLGA3, DCTN1, HEBP2, APEH, SDF4, FKBP7, PEG10, RBM10, KPNA6, ACO2, ATP1B1, MDH1B, TMED4, S100B, MATR3, UQCRH, SRSF5, WASHC1, PDLIM5, APRT, HSPH1, CDV3, MBP, NDUFAB1, PEX14, KRT4, VPS26A, PNP, SLK, DBNL, EIF4G1, PML, RTL1, CCT5, ADH5, SART1, INTS3, QPRT, SNRPD3, RIMBP2, UBA6, ADSL, PSMA5, RAMAC, RPS17, MYL12B, RAB11A, PPT1, PYGB, NHLRC2, TMPO, SQSTM1, STAM, ESD, KIF5C, RPLP2, NOP58, MYL6, GRIN2B, SNU13, CRMP1, NUCKS1, NHERF2, ISY1, GOLGA5, DLG2, MVP, IDH2, SERPINA1, PEF1, SLMAP, ATIC, NUCLEOLIN, SAFB2, HSPD1, ANP32E, GOLM2, RPL28, NUCB2, CKB, NAPA, QSOX1, NDUFV3, PLP1, KPNB1, GLRX3, DDX5, TIMM9, MOB4, CRABP1, MLEC, RPL12, COL1A2, CYCS, PBXIP1, SLAIN2, SCO1, ZRANB2, OS9, PPP5C, MYO18A, PPIA, MAP4, SET, TCOF1, RBMX, TPP1, LAMP1, RPL30, SNRNP70, RPS3, RAB7A, SLC25A4, HUWE1, EHD3, MRPL49, PRAF2, ABI2, ENO3, DNAJC5, ALDH6A1, FKBP1A, MADD, G3BP1, VAT1L, RPS28, PACSIN1, STAM2, LYPLA1, VSNL1, LIN7C, SEC16A, CNRIP1, ST13, MLLT11, NUDC, GOT2, HNRNPH3, SELENBP1, PDE1B, SERPINH1, PSAP, RPL7A, ALDH3A2, RAP1GDS1, AHCYL2, PPP1R9A, TKFC, TPM1, PENK, NDUFS8, USP15, UBXN4, RUVBL1, SH3BGR, ATP6V1F, RPL35, HBB, PRDX6, RACK1, ABCF1, LMNB1, SRRM1, RCN1, MDH2, EIF4H, RPL35A, EIF3C, PURA, CKAP4, RPL10A, SOD1, MYH9, UBA1, CAPRIN1, PDXP, PALM2AKAP2, RPS12, ATP6V1G1, SUCLG2, FDFT1, PGM1, FLNA, RPL17, MACROD1, NAP1L1, PSMC3, C4BPA, NDUFS5, ALCAM, SRP9, CDC42, SF3B5, HSP90B1, TOM1, ADM, STIM1, PSMA3, ACTN1, ACTR3, HNRNPH2, SAE1, H3-5, EIF3J, TTLL12, ATP5F1D, CALU, RPS3A, DIABLO, MARCKSL1, ITPA, ACLY, TUBB2B, HSPA1L, DBH, IMMT, ADI1, FASN, RPL5, LRRFIP1, DBN1, ZCCHC17, GMPPA, GSTM1, NIBAN1, NUDT9, LANCL2, CYB5A, APOE, CCDC47, RPS18, DDAH2, EMD, RIC8A, LASP1, ZNF638, PGAM1, EAPP, CCAR2, HPRT1, CCT3, HADHA, CBX5, CST6, LGALS3BP, RAB3A, LDHB, MAPK1, METAP2, TH, PKM, EMILIN1, HSPA6, TGM2, GCC2, PKP1, ERLEC1, RPS21, FDX2, SELENOF, MTPN, P4HB, TMED8, SNX1, GPX4, PPP4R4, GFPT1, RPL27A, CALD1, ARG1, ATP6AP1, SUOX, ATP1A1, CHTOP, RPL14, GMFB, PDIA6, CAT, PCMT1, IPO7, RPL18, OSGIN1, FARSA, SRP72, G6PD, HDGFL2, PPIL1, CAP1, BRCC3, COX7A2L, AP3D1, HSPA4L, SEPTIN2, TPD52L2, MYH7, ORM1, SRI, NAE1, HDGF, DDX1, DNAJB1, HNRNPA3, HSPA2, NDUFA8, RPS27A, EIF2S1, PPP1R2, CLIC1, VBP1, NECAP1, HARS1, SRSF6, PAFAH1B1, IDH1, SUGT1, RAP1B, TRAP1, HNRNPC, PCSK1, HSD17B10, HNRNPD, H2BC15, ARPC5, PDHB, APOA2, FDX1, H1-10, LGALS1, C1QBP, MPZ, TKT, PCM1, TUBB4B, SCIN, COPS7A, ALDH7A1, S100A16, HSDL2, SVIL, SGTA, HSPA4, MAP6, EIF2S2, PHOX2A, ALDOA, GSTP1, GPD1L, AFP, HYOU1, PEA15, SRSF9, ALDH2, ZFP64, VAT1, ANP32B, RMDN3, RUFY3, SERPINC1, RASGRF2, TSLIG3B, SF3B4, SPTBN1, FXYD6, MAP1A, LZTFL1, RNASET2, XPO1, CLCC1, PPM1B, ATP2B1, OXCT1, HNRNPU, RPL27, TPM2, TPPP3, LY75, OAT, COX6A1, NASP, SH3GLB2, KHDRBS1, PGD, RPN1, ANXA4, SIRT2, DENR, GPI, CDC50A, PPA2, CCT8, CNN3, ANXA7, RPS26, SEPTIN7, PPM1A, PCSK1N, MCM6, PEX5, VTN, ACSL6, PPP4R2, PAK3, RPS8, TMX1, A2M, IMPA1, BASP1, TMEM63C, SAFB, PRDX5, PSMA6, GNA12, NQO2, TPD52, SHMT2, RPS5, LANCL1, NIPSNAP1, HMGB1, EIF3B, FKBP15, KLC4, CRTC1, TIMP1, PTBP1, SEC62, SUB1, GART, DST, MINDY1, AFTPH, NPTX1, EIF2A, TLN1, PRUNE1, LARS1, JUP, TAGLN2, VDAC3, PCDH7, CTSD, PRKAR1A, ILF3, TMX4, PSMD4, PRPF6, PSMB6

Column: ANIE-64-e202510412-s005.xlsx-A2-gene_name
Genes (641): VAT1, ADH5, FDX1, CAVIN2, SCG5, IGF2R, HBB, CSTB, LGALS3BP, NUCB1, EPB41L2, GPI, RPS3A, SRI, TSPAN7, TXNL1, RAB14, DLD, CHMP4B, ALDH2, CRMP1, LRRFIP1, RPS8, PGRMC2, HNRNPR, NDUFA5, HRG, NQO2, LMNA, AKR1A1, SDHA, DPYSL3, GOLGA3, TTLL12, VAPB, COPS4, SNCB, RBP1, RPL6, GDI2, TMEM63C, H2AC20, HSPB1, METTL3, EIF4E, PPA1, CKB, SCG3, MYH10, FKBP3, TIMP3, YWHAZ, HSPA2, MYH9, HSPA1A, LRPAP1, SF3B2, RPL10A, GCSH, RPSA, ATP5F1D, RPL23, EPS15L1, RPL13, CANX, SCG2, GPX1, CYC1, HSPD1, RPL19, MRPS18B, CLTC, DEGS1, ARSA, CYB5A, VAMP3, PPP1R2, UCHL1, HSD11B2, TRA2B, DYNC1H1, HNRNPU, ITPA, TUBB3, RCN2, RRBP1, MYL12B, STK24, NDUFS6, FDPS, MACF1, NAPA, NDUFS1, CNDP2, TXNDC5, CDC37, PSMD4, UBA6, BLVRB, RGN, ACTA1, PGD, YWHAQ, LIMA1, P4HB, H1-3, DNAJC12, A2M, PPP1R12A, RABEP2, FLNA, MDH2, NDUFAB1, SPTBN1, CNPY2, DCTN2, FN1, PFN2, HSPA5, AHSG, TXNDC17, SELENOF, CALR, PRDX3, APOC3, DBNL, ANXA4, GOLGA4, EEF1A1, EEF1D, RTN3, VAMP2, PNP, PPP2R1A, MDH1, RPS14, ILF3, ASRGL1, YBX1, SRRM2, AFP, CNOT12, CDC42, TXNDC12, DSP, HSPH1, FTH1, DYNLRB1, GON7, ECI1, NAP1L1, COX4I1, NPY, UCHL3, SRSF2, ZRANB2, SH3BGR, TUBA1C, RBM8A, GLOD4, ACAA2, PPID, RNASET2, CAPZA1, KRT6A, PSME1, HSPA1L, NONO, RTN1, ANXA1, RPS27A, HNRNPH3, RAN, NEGR1, PCMT1, PALM2AKAP2, NES, JUP, LZTFL1, PCSK2, PREP, SNX1, PCSK1N, DES, SF3A3, UBTF, CPE, SPTAN1, EFHD2, RPS12, TSFM, HOOK3, PSMD1, HSPA6, PENK, RPS19, PFDN4, RPS20, CCT6A, ALB, PGK1, PLEC, GAPDH, DBN1, PEG10, ANXA2, NIBAN1, SYNCRIP, ERP29, RAB15, SYAP1, ANXA6, ATP5PD, RNF113A, PPP1CC, RPL4, CACNA2D1, HGS, TMED4, YWHAE, G3BP2, CTSL, SAFB2, LGALS1, TNPO1, STAM2, VWA5A, CNTN1, CD59, ATP5F1A, RAB6B, SEC62, CCT4, KTN1, STX12, GNAS, TOM1, ST13, FHL1, GOLGB1, MARCKS, ACIN1, NENF, HSPA4, PPA2, TXN, NCAM1, CENPV, ALDOA, H2AZ1, CAND1, AAMDC, SYT1, STIP1, AAK1, PRNP, RPL27, EIF5A, RABEP1, EMD, AP2B1, RPS7, TPM4, CHMP4A, RPLP2, TUBB, MAT2A, HSP90B1, GRIPAP1, EIF1AX, SET, PPM1A, SPOCK2, SRSF6, PML, MCFD2, SEC13, PRDX2, CAVIN1, RPL38, SH3BGRL3, ITGB1, MYL6, RTL1, RANBP1, PSAP, SUB1, EPB41L3, SYP, TRIP11, TGM1, C1QBP, ANXA11, BAG3, CSRP1, LTBP1, SCN2A, HNRNPK, RCN3, TKT, NUCKS1, CYB561, RPL9, HNRNPF, RPL5, NFU1, BLVRA, PABPC1, TPM3, LMNB1, TUBB6, SF3A1, LMAN1, PQBP1, SUCLG1, PFN1, BTF3, COX5A, PPP1R1B, RPS17, RPL22, SUGT1, PEBP1, COL1A1, EEA1, RHOA, YTHDF3, HEXIM1, RPLP1, ACTN4, EIF1, AHNAK, RPS13, UBFD1, CHGA, TPT1, NSFL1C, ITM2B, MEA1, TAGLN3, SUMO2, PRDX4, ATP2B1, RBBP7, TRAP1, ATP5PO, RNH1, KNG1, NDUFA10, LMAN2, ERP44, RPL32, ENO3, HNRNPD, KRT4, PDHB, PRDX1, RPL23A, VCP, PGAM1, HNRNPA1, SERBP1, PRKCA, ACTN1, NHLRC2, AKAP12, CCT3, GADD45GIP1, GLRX5, ALYREF, MEIS1, NUCB2, KRT13, CTSB, HSP90AA1, SETD7, DYNLL1, RPS4X, FOXP1, EIF6, FAM114A1, APOA1, MAP1B, SUMO1, HNRNPAB, TP53BP1, CCT8, MAP2, SLC18A2, OS9, FUBP1, COL1A2, RPS24, DSG1, DPYSL2, PSMA7, BCOR, G3BP1, RPL14, HSPA8, DBI, AHCY, RAB5B, TMOD3, TUBB4B, H1-0, HIBADH, EIF5, ACTB, DDAH2, APLP2, ERH, IPO5, KPNB1, PPP1R9B, ACADVL, DCN, SDF4, DKK3, MIF, GNAI2, GNG2, COX5B, CLINT1, CYP11A1, ENO2, ATIC, TGM2, RTRAF, ANP32B, VIM, KIF5A, GOT2, RPS29, NASP, MAPRE1, CLCC1, DNAJC5, ZCCHC10, ANP32A, HEBP1, MATR3, PTPRN2, ENO1, GLG1, NACA, BIN1, VWA5B2, PCBD1, HNRNPUL2, TOLLIP, DYNC1LI1, EPS15, EIF3J, PNMT, EWSR1, PCBP1, TPP1, PSMD2, RPL12, CTNND1, UQCRH, EPB41L1, TLN1, PDIA4, PPIA, PRKAR2B, ERP27, INA, PDIA6, IQGAP1, MIA3, HDGF, EFTUD2, S100B, BAG4, RDX, EEF2, GSTP1, FKBP1A, SERPINH1, TSSC4, RPL8, ATP5F1B, LAP3, PACSIN2, EIF4G3, CLASP2, HNRNPDL, RTN4, NAA35, NAP1L4, ACAT2, WDR44, SQSTM1, HINT1, PHPT1, GOLGA2, KANK4, EIF4G1, APOA2, HSD17B10, UQCRFS1, MTPN, SCIN, DBH, MECP2, PPM1B, ALDOC, PDIA3, GAL, SCRN1, CAMK2A, TUBB2A, NDUFB8, EEF1A2, PURA, LAMP2, ATP1A1, TM9SF2, RCN1, PPIB, HNRNPH1, MAP4, CCT2, TIMM13, ADD1, TMEM43, HSPA9, PRPS1, PNN, TPI1, FKBP4, UQCRC1, ATOX1, NUMA1, PDHA1, SAFB, CKAP4, CDC5L, SKP1, YWHAB, HNRNPC, VDAC1, B4GAT1, ABI2, NDUFV3, USO1, HSP90AB1, HNRNPA2B1, NDUFS8, PTGES3, CFL1, CLU, ACAT1, MSN, DDC, PTPRN, APOB, FBXO2, PRUNE2, CALU, STAT1, RPL18, UBA1, CHGB, SRRM1, SFPQ, FIP1L1, PRKCSH, RPL36A, RPS27, SUOX, RBM3, HYOU1, CNPY4, SSR4, RPL30, MFGE8, RAB3C, PA2G4, CTSD, CAST, MAP1A, NUCLEOLIN, ECHS1, EIF3I, FKBP7, VDAC2, NOL3, LMNB2, ACTN2, TPM1, DYNC1I2, SHMT2, RPL11, RBMX, ARHGDIA, APOE, INPP5E, NEFL, COX6A1, ADM, EEF1B2, PKM, RBBP4, HNRNPL, DAG1, FLNB, RUFY3, CNN3, GANAB, NPM1, VGF, NEFM, MARCKSL1, SUCLG2, CTTN, PPM1E, GDI1, DDX5, CZIB, EZR, CD2BP2, VAT1L, BASP1, SEPTIN2, PGRMC1, DDX39B, TH, PAK2, TUFM, SRSF1, YBX3, RAB33B, GSTA1, MAPT, ELOC, APOD, FUS, STAM

Column: ANIE-64-e202510412-s005.xlsx-A3-gene_name
Genes (1437): EIF2S3, FDX2, HMGB2, MYH10, CANX, NPM1, GAPDH, SFPQ, ZNF207, FDXR, NPDC1, PPIL4, LY75, YWHAB, TMED9, GRB2, ATP2B1, HSPA4, GORASP2, RAB6B, ALAD, PELP1, GAL, ANP32B, EPB41L5, ZNF326, AAMP, HSP90B1, PRKAR1A, ZNF638, TKT, RPS16, PBXIP1, SND1, RP9, RPL11, CNN3, NUMA1, P4HB, ADK, RPL26, RPL35, MAPK8IP3, FKBP8, TOLLIP, EEF1A1, VGF, TMEM63C, GRPEL1, HMOX2, POR, PEX19, GORASP1, HNRNPA2B1, BCAP31, SUMO2, TUBB2A, PSMB5, GCC2, ALB, FBLN1, COPS2, TAF15, PUF60, ATXN10, TKFC, STX1B, PPP1CC, GATD3, ALDH7A1, EIF4B, TUBB4A, FIP1L1, RPL19, PPM1E, TMED7, ARHGDIA, CNTN1, RHOA, CNP, GDI1, ECE2, KPNA6, RPS9, SETD7, EIF3I, TTR, PKP1, HSPH1, DDX17, MIA2, RPL18, DSG1, SGTA, DNAJC12, GOLM2, PPP4R2, SYP, BSG, NDUFB8, ADM, MCFD2, DDX1, NCOA7, NUDT9, SCN2A, SUCLG2, GNL1, IQGAP1, MYDGF, PDIA6, SPTAN1, CDH1, TARS1, TXNDC17, TUBB, TARDBP, YLPM1, MYRIP, SLC25A4, API5, PPM1G, PSMA4, CTTN, LAMC1, HEXIM1, ARIH1, SH3BGR, DLD, DLG3, ARF4, ITM2B, CD44, PAK3, ARL3, CRKL, RBM10, NDUFB3, APOE, PPIG, VTN, AHCYL2, PSMA3, MATR3, ATP5PO, CHERP, CNBP, TSLIG3B, DBI, APOD, NOP10, TJP1, NME3, PRXL2B, SOD1, PSMD4, PAF1, NDUFS6, NAPA, TMOD3, AKAP8L, TACC1, MTX2, HSPB1, ATP5F1B, AP2A2, PCSK2, CHMP4B, UQCRC2, TXNRD1, HNRNPM, TSC22D1, NUP37, COX6A1, ATP1B1, EEA1, TOR1AIP1, PRUNE1, MRPL50, PSMC3, ATP5MK, FDPS, SF3A3, QSOX1, FAM169A, RNPS1, RAD23A, RPL7, PALM2AKAP2, GFPT1, PSPC1, RAB10, TFG, TXNDC5, NUCLEOLIN, SCAF11, RPS21, HAGH, EPB41L2, OGDH, CNPY3, WDR44, PCSK1N, PCSK1, SSB, L1CAM, TSPAN7, CRABP1, FAM114A1, PNN, BLVRA, CNTFR, HBB, UBAP2L, FUBP1, KANK4, NEFH, HNRNPAB, UCHL1, ANP32A, PBX1, DYNC1LI1, NCAM1, EPS15, PYM1, ANXA3, MCM6, SLMAP, APOA1, CCT7, ANXA5, TPM4, RPS3, RPS27, PDAP1, CHGB, RPL13A, TIMM8A, HNRNPA1, PHPT1, SRSF5, MACF1, ALDH1A1, DDX5, ERP29, ILF2, LANCL2, PSMC6, PSMB6, PDXP, HEBP1, CST6, PRUNE2, LYPLA1, SRP72, EEF1D, CD46, HNRNPF, LMNB2, RPL6, CHMP5, EIF5, FBXO2, CTBP1, PITPNB, RPL23A, PYGB, HNRNPDL, EIF4G1, ATP6V1E1, PEX14, PPP3CA, PLIN3, AKT1S1, HEBP2, FKBP7, INA, PDLIM1, TNFRSF6B, HDDC2, GOLGA2, TPM2, IRGQ, PRXL2A, SCP2, EHD3, PAM, CRIP2, LANCL1, RWDD1, MAOA, NHLRC3, APP, CLU, PEF1, PSMC4, CBX5, APBB1, VAPA, RPS3A, MVP, SCARB2, PPP1R2, PPP1R12A, NEDD8, MACROD1, GALNT16, SDF4, HNRNPH3, COX5B, SF3B5, FIS1, C1QBP, VDAC1, RTN4, DYNLL1, DNAJC5, GTPBP1, COPS4, IGF2R, SEPTIN6, ZFPL1, CDC42, NAE1, MAP2K1, HSPA4L, SEPTIN9, EIF1AX, BOLA2B, AIFM1, PNP, ETFDH, CYCS, LSP1, STRAP, CCAR1, CNPY2, NAP1L4, SULT1E1, EEF1G, SDHA, RBP1, CYP11B1, ADD2, CAND1, NDUFAB1, RPL14, NACAD, ACADVL, ELAVL1, GOLIM4, CYC1, TUFM, UBXN4, PA2G4, UQCRC1, LONP1, QPRT, TRIM28, BORCS6, HP1BP3, HTRA1, PPP1R1B, MANF, SPAG9, RSF1, PRCC, ARSA, KIAA0513, VWA5A, JSRP1, UBA1, RPL23, HNRNPK, RDX, RPS11, ARF1, FNDC3A, COXFA4, CD2BP2, LMNA, HSPA5, RANBP2, CYB5B, YWHAZ, CDC37, PPIA, CTNNB1, TPD52L2, HNRNPA3, SNRNP70, CCT2, SCG5, PCMT1, SUMO1, EIF2S2, CRABP2, PEG10, ATP6V1F, PRKCSH, SART1, STK24, PGRMC2, SPOCK2, EIF4G3, GPX4, PAICS, SNCA, ACAT1, TBC1D17, NMRAL1, ERO1A, GSTA1, ACBD3, UQCRFS1, EIF5A, CAMK2B, RPL22, MAPK1, M6PR, SERPINI1, LMAN1, CADM1, GOT2, RPL10, NAPB, SF3B1, CETN2, RPS12, TMED10, MFGE8, SPR, CPE, CAPZA1, NUFIP2, SCIN, TPP1, SNU13, NDUFA5, RPS10, RAC1, PCDH1, CCT5, EIF3D, UBA6, HSP90AA1, PAIP1, SKP1, NSD3, CSNK2B, NUCB1, ISY1, PRDX5, SRPK2, CKB, SLTM, PPA2, MAPRE1, RHOG, RBM4B, TAGLN2, SMARCE1, PABPN1, METTL3, SH3BGRL3, DCLK1, HSPD1, RPS15, YWHAH, CMBL, YWHAE, EIF3J, RAN, DSTN, NDUFS4, CLTB, PBDC1, AP2B1, OTUB1, OAT, CPNE3, ZCCHC10, KHDRBS3, RPL12, VIM, ATP6V1C1, GNG2, IDH2, RALA, PFDN5, B4GAT1, EMILIN1, ACTA1, TBCB, GSDMA, RPL27, DYNC1I2, PRNP, TUBB4B, PRKCA, ADD1, PENK, SLC18A2, APOB, HOMER3, DCTN1, ATP5F1A, AAMDC, SAFB, KNG1, SDHB, TNS1, ACTR1B, ACIN1, SEZ6L2, PTRH2, FASN, PPM1A, STAT3, PPP6R3, NOL3, GCSH, UBXN7, UBA2, CTPS2, DDB1, FHL1, RNF214, CERT1, ATP5PF, LDHA, NPTX1, UBR7, UCHL3, ATIC, PRDX6, DBNL, CCDC91, NAP1L1, PHAX, RPS5, PSMD2, RPL27A, PTPN12, SULT1A1, PABPC1, SERPINH1, RPLP1, FLNA, MGP, RACK1, PCBP2, PFN1, MAP7D3, FXN, H3-5, CSE1L, RPL30, TRMT112, ACTBL2, SOD2, CAT, FKBP9, EIF6, RAP1B, CHMP4A, NPY, AKR7A2, GGCT, CTNND1, COL1A1, CCDC97, NOP58, NUCKS1, CPSF6, APEX1, H1-10, PSMA6, GSTM1, ATP6V1A, RABGAP1, PRKAR2B, MDH2, HSDL2, CNDP2, PGK1, PCBD1, PFN2, PREP, SGTB, IK, RTN1, SELENOF, PSMA1, STIM1, CD59, NTAQ1, TCOF1, S100B, SUOX, UBE2N, HADHB, OPTN, DYNC1H1, LRRFIP1, KPNB1, TRIP11, TH, AFDN, CFL1, RBBP4, TPPP3, MIF, PGAM1, IMPA1, ATOX1, CLCC1, ZCCHC17, AMPH, MCCC2, SMOC1, COQ9, RPS18, NIPSNAP1, APOA2, EIF4A2, NES, TXN, RAB3A, NDUFA10, RCN3, XPO1, RBM14, TMED8, TXNDC12, CAVIN2, USP15, PPP1R9A, FUS, S100A4, ADNP, MAP4, RANBP1, SUCLA2, GSPT1, RABEP2, CPLX2, PNMT, TRAP1, HSPA8, RPS17, HSPE1, NASP, ATP6V0D1, ZRANB2, FTH1, VSTM2L, GSPT2, PPM1B, CCDC9, RPL13, AHSG, RPL4, RPLP2, DNAJA1, PGLS, ANXA7, CRACD, BRCC3, TGM1, RANBP3, YBX1, UGP2, U2AF2, ANP32E, TOR1AIP2, CRTC1, ERP44, MAPK15, GRN, CIAO1, TTC1, STX4, ZFYVE16, GBE1, AFP, PTGR2, RBM8A, TMPO, SEPTIN8, EIF3G, ACSL6, HNRNPUL2, RPH3AL, GPHN, COL1A2, KIF5B, ACLY, RPS24, EEF2, TTLL12, CCT6A, ACYP1, ST13, RPS14, GART, NSFL1C, MIA3, PARK7, PLAT, MAT2A, FBL, RIMBP2, USO1, SCRN1, DDX39B, CHTOP, MAP1B, USP5, RPS8, MTPN, PML, BIN1, ALDOC, SRI, SH3GLB2, CTSB, LIMA1, WAC, TCN2, SRRM2, DYNLT3, RPS20, RNF11, SRRT, ACAA2, HDAC1, KRT4, RPSA, HDGFL2, NAP1L5, ASAH1, CAPNS1, AKR1B1, BCLAF1, PTPA, ALDH3A2, DBH, RPL15, CNOT12, SET, RPS19, RPS25, EIF3C, MAP2, TGM2, HSD11B2, TP53BP1, EIF2A, SNX2, PDIA4, LGALS1, EEF1B2, ABCF1, ZPR1, HDGF, SH3GLB1, SCO1, IGBP1, LETM1, CAPRIN1, HNRNPR, PCCB, ACTN4, PALM, SAFB2, MARCKS, ATL3, EIF1AD, PGD, RTN3, KIFAP3, SEPTIN2, PLPBP, PSMA5, ANXA4, CTSD, DCTN2, TMEM43, DAG1, CSTB, TXN2, BMP3, MDH1, ILF3, MGARP, SAE1, CBX3, ALDH2, RPS6KA3, ARG1, PRDX4, RPL32, PSMB1, ETFB, IDH3A, ADAMTSL2, SERPINB13, NHERF1, AKR1A1, COPB1, LSAMP, EFHD2, UBL7, CLIP1, EZR, FXYD6, RPL7A, CNPY4, GAPVD1, PACSIN2, CADPS, BICD2, CYB5A, SRSF6, SUGT1, HK1, CSRP2, ASPH, SQSTM1, CRMP1, NACA, HSP90AB1, MXRA7, HSPA6, PPP5C, FECH, SLIRP, LGMN, HRG, PPP1R9B, SEPTIN7, COX5A, CYP21A2, RPL21, NEFL, SNCB, KGD4, ARL6IP1, HSPA1B, FKBP1A, UCHL5, SCG3, YWHAG, RAB11A, RNASET2, GOLGB1, UBQLN1, SARS1, SCAMP2, TMF1, PABPC4, HSD17B10, PPP2CA, TNPO1, FKBP4, G3BP1, VAMP2, CHD4, STOML2, LGALS3, PDIA3, APPL1, SSBP1, MSI2, PCYT1A, ZDHHC1, NPEPPS, GOLGA4, LAP3, CDH2, MRPL49, H1-3, UBTF, LAMB1, HNRNPU, UBR4, FNTB, HOOK3, DBN1, KTN1, PTMA, RPL35A, MINDY1, GC, VPS35, CSN1S1, CHMP6, TUBB6, GOT1, RAB15, PRKRA, PGM1, GPALPP1, PDHX, SARNP, UBE2R2, RAP1GDS1, PDLIM5, TXNL1, VDAC2, GLG1, VSNL1, FDX1, RPN1, NDUFA6, APEH, PRAF2, FGA, KRT6A, REEP5, DHX9, PPFIA2, CALR, VPS37A, AFTPH, HMGB1, LGALS3BP, GLS, A2M, FKBP3, COPG1, EIF3B, MEIS1, ATP8A1, SRSF1, SYT1, ATP6AP2, SNRPG, HUWE1, DPYSL2, AKAP9, ALYREF, AK4, ACTB, PPID, IGFBP3, MRPS6, NQO2, CPPED1, KHSRP, KLC4, PEBP1, PPA1, ANXA6, GNAS, IPO5, NME2, ELP2, KPNA4, ESF1, CGN, RPS27A, STK26, TOMM70, ELOC, IQSEC1, SF3B2, OLA1, CST3, SLC25A3, ACO2, RPS4X, DEK, TOM1L2, BASP1, METAP2, SSR4, SELENBP1, MT-ATP8, RPL36, LASP1, GLOD4, HINT2, ATP5PD, PRDX1, CHCHD3, NFU1, RNF113A, CD151, C4BPA, CACNA2D1, SERPINB12, GNAI3, MPI, CDC37L1, ACTN1, CAP1, MYL6, HNRNPH1, WASHC1, PTBP1, EXOSC9, TBC1D4, CLTC, MBP, KIF21A, PAFAH1B1, CAMK1, NDUFB9, TUBB3, NUTF2, COPB2, VPS13C, ENO1, PTMS, RUFY3, PRKAR2A, CDSN, IFI30, TPD52, CLINT1, ZC3H18, VAMP4, ECHS1, PCYOX1, GNG12, SUB1, HSPA1A, UQCRH, RCN1, RPL8, RAMAC, EMD, IST1, HNRNPUL1, LZTFL1, CA8, VAMP3, ADH5, ERLEC1, LIFR, PDCD6IP, RUFY1, PTPRN2, PSAP, APOO, RPS6, MARCKSL1, G3BP2, PCBP1, MTDH, CYP11A1, TPM3, SEC16A, ECI1, NEGR1, TGFBI, PDHB, SCG2, RAD23B, RPL5, NDUFV1, HSPA9, ENO3, GOLGA3, PKM, ORM1, ALDH9A1, HNRNPH2, ARFGAP1, GNB2, QDPR, RAB2A, TIMM13, CNRIP1, HNRNPC, TLN1, ZNF428, POLR2C, SPOCK1, ATP5ME, APOC3, LTBP1, PSMD1, HNRNPA0, PEG3, PPP2R1A, CENPV, SRSF7, YWHAQ, HNRNPD, TMEM109, GNAI2, PDHA1, MYL1, CZIB, CFDP1, AKAP12, SRSF9, ENO2, F2, NHLRC2, SYTL4, RCN2, PRDX2, FABP3, PCCA, ABI2, DES, LMAN2, GLRX3, COPA, PNPO, JUP, NDUFA8, CEP170, PSMD8, OSGIN1, DNAJB4, GMPPA, GABARAPL2, HSPA2, PURA, IMMT, PHGDH, MFAP1, SCAMP3, TIMP1, ATP2A2, USP14, LRPPRC, NUDC, ATP6V1B2, PRPF40A, GNAO1, ACTR3, CLIC4, G6PD, PSMA7, TIMM10, CYP17A1, RAB21, RPL28, MSRA, TTC19, CALU, GPI, SCAMP1, IDH1, CIRBP, GLIPR2, COPE, SEC31A, RPL10A, RPL3, SCARB1, FKBP15, H2AZ1, RNF181, NIBAN1, NDUFV2, USP9X, HIBADH, RTF1, SERPINB6, CLTA, ARHGAP1, RGN, ESD, NDUFV3, TIMM9, MRPL46, VCP, REPS1, SARAF, PLD3, RPL37A, GTF2F1, CCDC47, PFDN1, SORD, PPT1, ATP5F1D, DKK3, PSME1, TUBA1A, PRDX3, PCNA, SF3B4, YBX3, GBF1, GDI2, NEFM, SRRM1, RPS13, LDHB, MESD, TPT1, BLVRB, VAT1L, INTS3, NSF, GANAB, GOLGA5, RPS29, CLIC1, AHNAK, TPM1, CLGN, RPL17, RBM25, CKAP4, PJA2, PLEKHA5, AS3MT, UBE2V1, KRT15, FAU, ITGB1, SERBP1, LYSMD2, ATG3, DDC, CIAPIN1, SERPINA1, BCL7B, RAB7A, SF3A1, TIMP3, RTRAF, CDC42EP4, POLE, RPS28, VPS26A, RPS15A, PTPRN, SPEF2, ANXA1, ERH, FSCN1, EWSR1, UFM1, RTCB, ANXA2, CADM3, SNRPF, PGRMC1, RBMX, DST, EIF1, H2AX, RELCH, LIN7C, CTSL, CD81, TJP2, TFAM, KATNAL2, SNX15, VCL, CHGA, HCLS1, SMARCC2, CAMK2D, HNRNPL, TCP1, ARL6IP4, ETFA, PXN, TOM1, SV2A, SRSF2, NDEL1, EEF1A2, RAB33B, TMX4, TAGLN3, MYH9, DSP, CCAR2, ATP1A1, UPF1, KLC2, EPS15L1, METAP1, STAM, ARL6IP5, OXR1, PPP6R1, RPL36A, MYL12B, SNX1, LEO1, DDAH2, MAPRE3, MAP1A, PITPNA, RMDN1, PLEC, ACAT2, CRELD2, SUCLG1, EFTUD2, RNH1, COX4I1, WBP2, SEC13, MPZ, EIF5B, RP2, HINT1, H1-0, SSR1, PCNP, PACSIN1, CEP89, PSMD7, PRPSAP1, VAT1, KIF5C, ATP6V1G1, ZCCHC8, PPIB, GNB1, PTGES3, ASL, PHB1, NENF, HADHA, LRPAP1, CSRP1, LMNB1, ASRGL1, STAT1, FH, CCT8, AAK1, CAVIN1, FLNC, FLNB, DDX6, RRBP1, PDCL3, HPRT1, NDUFA2, DIABLO, OS9, IPO7, CP, ARPC5, CTNNA1, TXNDC15, TXNDC9, RBP4, AHCY, VDAC3, STX7, EEF1AKMT1, PTGR1, VAPB, NUCB2, RBBP7, CCT3, LRP1, TPMT, PFDN4, EIF4E, NDRG3, LSM4, KLC1, PGM2, EPB41L1, TUBA8, RPL31, RANGAP1, GPD1L, SPTBN1, STXBP1, DENR, GPD2, TESC, CAPZB, GTF2I, CBX1, MECP2, RTL1, CPD, TPI1, DCN, STX12, VWA5B2, PSME2, ATP6AP1, NHP2, TSSC4, TLN2, NONO, RPL24, MTHFD1, HSPA1L, HYOU1, ALDOA, STIP1, GET3, DFFA, CYB5R3, CCT4, APLP2, RPH3A, BOD1L1, MAPT, PRPS1, RPS23, DLST, LAMP2, SLK, F10, CLMN, DPYSL3, VKORC1, TALDO1, AK1, STAM2, EPB41L3, DNAJA2, GRIPAP1, RAB3C, MYO18A, GSTP1, CRELD1, CALD1, SYNCRIP, SYAP1, SLC4A1AP, KHDRBS1, RABEP1
